Paper: PMC9061945
Gene lists read by software from the paper's tables and supplementary files (Rummagene). Names were converted to human gene symbols, whatever the organism studied; row order is not kept.

Column: DataSheet2.xlsx-Table_S2-Table_S2_111_genes_revealed_significantly_negative_correlation_between_DNA_promoter_mean_methylation_level_and_gene_expression_level
Caption: Click here for additional data file
Genes (111): KLHL6, TIPE2, BTN3A3, GPR65, ARHGAP25, CYP7B1, PARP15, FERMT3, SEPTIN1, DSC3, APOL3, GYPC, OAS2, CEP15, KLHDC7B, GBP4, MX1, IL32, RCSD1, BIN2, CD5, MYO1G, HCK, NCF4, IFFO1, XKR6, CASS4, CD37, IRAG2, RIC3, IL12RB1, RHOH, TBC1D10C, GATA3, PLCB2, CD28, DIO3, NLRC5, DNASE1L3, PRF1, RTP4, INPP5D, STAT1, SRGN, PLAAT4, SPN, TNFRSF9, POU2AF1, RSPO3, EPSTI1, PCP4L1, HAVCR2, CD6, SLAMF1, TMC8, BATF, CD274, PTPN7, CCR5, ITGB2, UBA7, VAMP5, LTA, DOK2, SLA2, PSTPIP1, SLAMF8, BNC1, GBP5, IL20RB, THEMIS, S100A9, TRIM22, CD74, CD3D, PTPRC, CXCR6, HLA-DPA1, CCR7, ARL11, FASLG, SLA, TAGAP, ST8SIA4, CARD16, ZAP70, PLAC8, ZNF813, ACP5, CCL22, ETV7, VSNL1, SP140, ICAM1, CD40, JAK3, EDARADD, IRF1, CD3G, CD38, APOL1, AIM2, SFMBT2, HLA-DMA, ARHGDIB, CD3E, C16orf54, IL12RB2, CTSS, PLA2G4E, CD27

Column: DataSheet2.xlsx-Table_S3-Table_S3_Univariate_Cox_proportional_hazards_regression_analysis_identified_55_genes_correlated_with_OS
Caption: Click here for additional data file
Genes (55): SPN, RCSD1, CD27, DOK2, HCK, HLA-DPA1, THEMIS, ETV7, JAK3, SLA2, DNASE1L3, TMC8, HAVCR2, IL12RB1, CCR5, CD28, CASS4, TIPE2, NCF4, SLA, CCL22, SP140, PTPRC, ZAP70, CD5, CD6, CD3E, CD38, TBC1D10C, CD37, CD74, GYPC, PARP15, CD3G, SLAMF1, KLHDC7B, POU2AF1, KLHL6, FERMT3, PLAC8, BATF, BIN2, PSTPIP1, CD3D, IL12RB2, C16orf54, CXCR6, GPR65, NLRC5, PTPN7, PLAAT4, RHOH, CCR7, ITGB2, IRAG2

Column: DataSheet2.xlsx-Table_S4-Table_S4_9_genes_were_stably_correlated_with_prognosis_after_1000_times_LASSO_Cox_regression_analysis
Caption: Click here for additional data file
Genes (9): BIN2, PLAC8, TMC8, IL12RB2, PLAAT4, DNASE1L3, POU2AF1, CCR7, CD6

Column: DataSheet2.xlsx-Table_S6-Table_S6_Differential_analysis_results_of_gene_expression_levels_of_HLA_family_genes_and_immune_checkpoints_between_the_low-_and_high-risk_groups; DataSheet2.xlsx-Table_S7-Table_S7_Correlation_analysis_results_of_risk_score_and_gene_expression_levels_of_HLA_family_genes_and_immune_checkpoints
Caption: Click here for additional data file
Genes (67): NRP1, TNFSF9, HLA-DPA1, ADORA2A, PDCD1LG2, TNFRSF14, HLA-E, TNFRSF4, CTLA4, ICOSLG, IDO1, LAIR1, HLA-DRB1, TNFRSF9, TIGIT, CD70, TMIGD2, CD160, VTCN1, ICOS, BTNL2, CD200, CD80, SELPLG, BTLA, IDO2, HFE, HLA-A, TNFRSF8, HLA-DOB, TNFSF4, CD86, CD27, TNFSF18, CD274, HLA-DQA1, HLA-B, HLA-F, CD200R1, HLA-DMB, CD44, HLA-DQB1, HLA-DRB5, HLA-DRA, VSIR, KIR3DL1, LAG3, HLA-DPB1, CD48, CD276, TNFRSF18, LGALS9, HLA-C, TNFSF14, HHLA2, HLA-DMA, HAVCR2, HLA-DQA2, CD244, CD40LG, HLA-DQB2, TNFSF15, TNFRSF25, CD28, CD40, HLA-G, HLA-DOA
